Paper: PMC6519793
Source: Rummagene, which extracts columns of genes from supplementary tables. Genes are given as human symbols even where the study used another organism, and not in the table's order.

Column: pcbi.1007022.s009.xlsx-Sheet1-Unnamed_3
Caption: 0.063% (390 / 619,885), DigChem provides a higher number of ‘reliable’ triplets than CTD. **S7 Table**  Evidence sentence pairs that are identified by DigChem but missed by existing databases.(XLSX)  Click here for additional data file
Genes (30): ABCC8 ACE ACSL3 ATM CCN2 CD9 CDH11 COMT CRH CXCL13 DDIT3 DHODH ERBB2 FOXO1 HSPA1A MBL2 NR1I2 PAK5 PTGS2 PTPA SELE SERPINE1 SLC12A1 SLC9A3 STAT3 TLR4 TNFSF11 UGT1A1 VEGFA XIAP
